Gene lists read by software from the paper's tables and supplementary files (Rummagene). Names were converted to human gene symbols, whatever the organism studied; row order is not kept.

Genes (10): CD163 MMP9 CD86 CD40 FCGR3B MMP12 FCGR2B FCGR2A ARG1 TSPO
Column: Table_4.xlsx-AD_vs_Control-The_P_values_of_Wilcoxon_rank-sum_tests_between_the_gene_expressions_of_AD_and_control_groups; Table_4.xlsx-Glycolysis_Index_Correlation-The_Rhos_and_P_values_of_Spearman_s_tests_between_the_gene_expressions_and_glycolysis_indices
Caption: and OPC. Consequently, we constructed a glycolysis-brain-cell gene connection network ( Figure 4A and **Supplementary Table S4**)  Click here for additional data file

Paper: PMC9637950
